Gene lists read by software from the paper's tables and supplementary files (Rummagene). Names were converted to human gene symbols, whatever the organism studied; row order is not kept.

Genes (5): CFLAR RELA FAS GAPDH VEGFA
Column: medi-102-e36343-s002.docx-0-Gene_Names

Genes (27): NRG3 CHMP2B PIK3C3 SPNS1 PTEN MBTPS2 GAPDH BIRC6 ATG12 EIF4G1 TNFSF10 CANX DAPK1 NCKAP1 FKBP1B HGS ULK1 RPTOR IKBKE EDEM1 CASP8 BAG3 MAP1LC3B ATG4C RAC1 RUBCN WDFY3
Column: medi-102-e36343-s001.docx-0-AMBRA1

Genes (27): MAP1LC3C ATG4D CCL2 ULK2 ERBB2 SAR1A GNAI3 PIK3R4 IL24 P4HB BAK1 NFE2L2 CAPN1 DAPK2 BNIP1 EEF2 WDR45 ATG16L1 FOS ATG13 MLST8 CHMP4B RAF1 TP53 SQSTM1 HIF1A PTK6
Column: medi-102-e36343-s001.docx-0-APOL1

Genes (27): ERN1 BAX ATG14 SERPINA1 MTMR14 NFKB1 IRGM RB1 TP53INP2 PINK1 HSP90AB1 CAPN10 CLN3 EEF2K ATG5 WDR45B CCR2 ST13 ATG16L2 RACK1 ULK3 MAP2K7 BNIP3 RAB11A PRKN FOXO1 DDIT3
Column: medi-102-e36343-s001.docx-0-ARNT

Genes (27): FOXO3 PARP1 WIPI1 CAPN2 EGFR USP10 TP63 PPP1R15A MAPK1 SESN2 HSPA5 BNIP3L ATG7 RB1CC1 BCL2 ATG2A KIF5B CD46 MTOR ITGA3 RAB1A STK11 NKX2-3 DIRAS3 CTSB ERO1A GOPC
Column: medi-102-e36343-s001.docx-0-ARSA

Genes (27): SH3GLB1 KLHL24 RAB24 CTSD WIPI2 EIF2AK2 HSPA8 GAA NLRC4 ATG9A PRKAB1 MYC PEA15 CAPNS1 TP73 DLC1 ATG2B ITGA6 FADD CDKN1A BCL2L1 GRID1 MAPK3 UVRAG RELA TBK1 ATG101
Column: medi-102-e36343-s001.docx-0-ARSB

Genes (26): RGS19 CDKN1B BECN1 CASP1 SUPT20H ITGB1 HSPB8 VAMP3 GABARAP PRKAR1A LAMP1 EIF2AK3 PELP1 TSC1 ZFYVE1 DNAJB1 ATG3 TM9SF1 CTSL GRID2 SIRT1 MAPK8 NPC1 NAF1 RAB33B ATG9B
Column: medi-102-e36343-s001.docx-0-ATF4

Genes (26): TSC2 LAMP2 BID CX3CL1 NAMPT PEX14 HDAC1 VAMP7 CASP3 IFNG PRKCD RHEB ATIC SIRT2 VMP1 ATG4A RAB5A EIF2S1 FAS CDKN2A DNAJB9 ITGB4 NRG1 GABARAPL1 MAPK8IP1 CALCOCO2
Column: medi-102-e36343-s001.docx-0-ATF6

Genes (26): CXCR4 VEGFA CAMKK2 NBR1 CASP4 MAP1LC3A FKBP1A BIRC5 TMEM74 PRKCQ BAG1 DRAM1 SPHK1 CFLAR EIF4EBP1 IKBKB ITPR1 RPS6KB1 HDAC6 ATG4B PEX3 TUSC1 MAPK9 NRG2 GABARAPL2 RAB7A
Column: medi-102-e36343-s001.docx-0-ATG10

Genes (31): NFE2L2 ARSB APOL1 ATG3 BNIP3 VAMP3 CFLAR TNFSF10 CTSB RB1 FAS HSPB8 CAMKK2 CHMP2B SPHK1 RELA EDEM1 RAB1A RHEB TBK1 P4HB VEGFA NFKB1 WDFY3 DRAM1 ATF6 HSPA5 EIF2AK2 ATG9B CASP1 CDKN1A
Column: medi-102-e36343-s003.docx-0-gene

Paper: PMC10695615
